Source: Rummagene, which extracts columns of genes from supplementary tables. Genes are given as human symbols even where the study used another organism, and not in the table's order.

Genes (16): ADAMTS4 ANGPT4 CCR3 CXCL12 EPHA1 FLT4 GGT1 HLA-G ITGAV ITGB1 ITGB3 JAG1 MMP12 NCAM1 NOTUM TEAD4
Column: li_et_al-supplementary_file_ioaf108.docx-0-Unnamed_0

Paper: PMC12527273
